Paper: PMC8954867
Source: Rummagene, which extracts columns of genes from supplementary tables. Genes are given as human symbols even where the study used another organism, and not in the table's order.

Column: molecules-27-01762.nxml--Protein_Name
Caption: in both databases, as determined by Kaplan–Meier (KM) analysis (Figure 6a,b). In upregulated proteins (**Table 2**)  Summary of 12 prognostic marker candidates. The Log2 FC was calculated between parental MCF-7 and drug-resistant cells using TMT 6-plex dataLog2 FCATP6V1AVPS26BPLXNB2RNF214THYN1RIDACPSF6ABCD3UHRF1HNRNPLP4HBACOX3
Genes (12): THYN1 RIDA VPS26B ACOX3 HNRNPL CPSF6 PLXNB2 RNF214 P4HB UHRF1 ATP6V1A ABCD3
